Paper: PMC2943086
Source: Rummagene, which extracts columns of genes from supplementary tables. Genes are given as human symbols even where the study used another organism, and not in the table's order.

Column: IJE2010-305054.nxml--Unnamed_0; IJE2010-305054.nxml--Cytokine
Caption: Cytokine results as described above are summarized in Table 2. We provide in **Table 3**  Median Difference of Percent Changes (Active vitamin D-Placebo)GM-CSFIFN-γIL-2IL-4IL-5IL-6IL-8IL-10IL-13TNF-α
Genes (6): IL10, IL13, IL2, IL4, IL5, IL6
